Source: Rummagene, which extracts columns of genes from supplementary tables. Genes are given as human symbols even where the study used another organism, and not in the table's order.

Genes (10): HDAC11, HDAC6, HDAC4, HDAC5, HDAC2, HDAC1, HDAC7, HDAC9, HDAC10, HDAC8
Column: pone.0198514.s002.docx-0-
Caption: for PBZ and SAHA or TSA (positive controls) were determined for each HDAC. See **S2 Appendix**  Histone deacetylase assay details.(DOCX)  Click here for additional data file

Paper: PMC5999115
